Paper: PMC2860726
Source: Rummagene, which extracts columns of genes from supplementary tables. Genes are given as human symbols even where the study used another organism, and not in the table's order.

Column: v1.xml-Table_1-Gene
Genes (21): MPO IL16 NOS2 NOS3 CXCL8 SOD2 IL1A IL6 RNASEL PPARG TGFB1 IL4 TNF CXCR2 PPARD IL5 VEGFA VCAM1 IL1B IL13 IL10
